Paper: PMC8763662
Gene lists read by software from the paper's tables and supplementary files (Rummagene). Names were converted to human gene symbols, whatever the organism studied; row order is not kept.

Column: mv-v27-757.nxml--Variables
Genes (9): APOE ARMS2 CFH CFI COL8A1 CYP24A1 LIPC SKIC2 TYR
